Gene lists read by software from the paper's tables and supplementary files (Rummagene). Names were converted to human gene symbols, whatever the organism studied; row order is not kept.

Genes (903): PLXNA3 FXR1 SLC37A4 UTP6 GOLGA4 TMEM116 ARFGEF1 COX5A VAPB CNOT6L PIK3R5 ZNF766 EIF4G2 CNOT1 EEF2 STARD13 PGLS NF1 PPP2R3A ZC3HC1 PPP2R5C CLTC VANGL1 PTP4A2 JUN SRM KIAA1328 EIF3H FRAS1 UBA1 HDGF S100A16 RBL1 PROSER2 YKT6 SERPINB6 DCAF6 TEX10 AHCTF1 PI4KA TMSB4X PSMA3 LARP1 GSPT1 FNDC3B FANCD2 LAMB2 PHB2 ATL3 INO80 LRP5 NVL ZNF280C GANAB RAP1B RNF40 MED13 ANO1 SETD5 SOCS4 PGK1 DPYSL2 MPRIP ATP5F1A CEP350 LRRC61 ACOT11 DUSP3 TMTC4 ZDHHC14 SLC15A3 SPINDOC IFI30 PYCARD DHCR24 NUP205 RBM23 ATRN RBM4 FAM53B WIPF2 SEL1L AGAP3 HADHA EIF3I STARD9 EFCAB14 RAN PHACTR4 CREB5 COPS7A CLK3 UPF1 PPRC1 FASN PARK7 CACNG7 SND1 MACROD1 KSR1 NNT ZNF443 ADAMTS16 UVRAG EEF1G KDM1A METTL25B TNFRSF11A RB1 DCAF5 EIF3L DNAAF5 CIZ1 FCHSD1 NAV2 SGTA KANK1 IPO4 CAPZA1 VKORC1L1 RERE SMG6 TCF25 TPI1 NOP56 SPIRE2 UBL7 CAMSAP1 ZZEF1 GMPS CUX1 UFC1 ST3GAL3 RPS12 SLC7A5 ZKSCAN8 UBE2J2 MED12L TRIM2 VPS13D ELK4 TXNDC17 USF2 USP9X PDIA6 NPEPPS EEF1A1 IRF8 ATP5F1C PCNX3 RNH1 BMAL2 TUBB PAK2 LONP2 SAFB R3HCC1L GPSM1 ZC3H15 MAP2K1 STRN3 ARSL FANCI MFN2 ITGA5 TANC1 ARHGAP23 TNPO2 ATP6V1E1 RHOBTB3 PLXDC2 YEATS2 ARPC5L MLF2 SPI1 CDIN1 EIF4E2 NCKIPSD GUCD1 HPS3 KCTD15 CCT8 OGT WDR1 CSGALNACT2 MAP3K15 FNTA CDC42 TIMP3 KIF1A LDLR RANBP1 PITPNC1 MOB3A TMED9 CNN2 PFKL ACTR3 EIF4B CAPRIN1 CSTF3 UTP14A PIKFYVE NRF1 ATP11A NUTF2 EIF2B5 TOM1L2 METTL8 LDHA LRP1 COMMD1 TKFC LIN7C DGKI PRPF8 KAT5 PLEKHH2 SLC29A4 HERC1 PPP2R1A ATP13A3 UBAP2 ACTN1 LAMB1 EMC2 IPO8 VDAC3 SLC9D1 ZNF354B REEP4 PHB1 PODXL PSIP1 WAC ACCSL ACACB STOML2 GTPBP3 NIPSNAP3B BLTP3B LPIN1 EHBP1 EIF4ENIF1 CRIM1 GNB1 PPA1 TXNL1 BTN3A1 GABARAP GTF2I COLGALT1 ANXA7 BTBD1 SEC24A MAPKBP1 RABL6 EFR3A FADS1 NBAS ZNF326 PDGFRB TSPAN12 TRIM24 GABPB2 RBM5 TIMP1 GIPC1 MRPL23 KCNH1 NPC2 AP1S2 CDK13 PIGN APAF1 COX4I1 SETD3 LY6E TRABD EIF3E IFT38 UBE2D3 RELCH PNPLA6 DCLRE1C NUDC WDR62 THG1L PLBD2 COL3A1 HNRNPA1L2 CDC42BPB RPL12 XPOT ANXA2 STAT2 PYROXD2 MCM3 MED1 NAV3 ANKRD29 BST2 SAFB2 TBCD MCAM CANX USP34 OSBPL3 RACK1 CTNNB1 CREB1 MICAL3 GOLIM4 HEBP2 DENND6A SCHIP1 IFITM3 ANKRD11 STYX KDM4B ST13 ATG2B EPO TTC7B CYGB PDLIM5 PTBP3 RND3 COPE TANC2 PDE1C SSU72 FOXJ3 PPWD1 BICRAL OSBPL1A PCCB TELO2 UNC119B GRAMD1A MAT2B C6orf136 PTPRU NOMO3 RSBN1L NUP98 CAPN2 GAS2L1 VIL1 IQGAP1 SUGT1 CYP24A1 RARS1 HSPA9 PLEKHJ1 PPP6R1 ALDOA GYPB SMC1A INCENP ACTL6A C2CD2 STAT5A RIC8A CAP1 NDUFV2 NOM1 CLCC1 WDR26 LIMA1 HDAC3 PIF1 ATP5F1B PLEKHA7 COG2 ALS2 CLASRP RIC8B PYCR2 DOT1L TLK1 TRPV1 BMPER DTD2 HSD17B4 GDI2 ARF4 HNRNPAB HELZ2 NELFB RANGAP1 TICRR PICALM OTUD7A KIF22 CYC1 ARHGEF10L TENT4B LFNG CSNK1G3 TRAP1 RRP9 NXPE3 FAM234A RAC1 MX1 ASPHD1 AKNA HIPK3 XRCC5 PAPOLA UNC13C PMPCA VAPA ADGRL1 PRKDC TARBP1 WDPCP TUT1 RNFT2 TLN1 TSC2 NONO ZNF341 TNS3 CLSTN1 RHBDD2 AGRN UQCR10 CPNE1 DPH7 UBQLN1 PSD3 SRSF7 ATP1A3 CORO6 RNF220 SUN2 DYRK1A HM13 ACTR2 MMP9 EEF1B2 DDX17 RUFY2 PSMC5 NUP133 SAMD11 RNF115 MRPS31 PCDH9 TBC1D14 UBR5 RCN1 COPG1 CUEDC1 BTRC RCBTB2 PRSS36 ADAM10 DYNC1H1 MRPS35 MTOR TUT4 RAB10 THEMIS2 PATL1 CHAF1A SLCO3A1 EFTUD2 ZNF512 UHRF1 RASSF2 STAT6 GLE1 RAB3GAP2 RPL14 FNBP1 KRT17 KDM5C BRAF FIP1L1 MED24 BAZ1B DGCR8 RNF168 APEH POR HUWE1 NCS1 KIF5B TRRAP ST7 PPIH FLNB SYF2 EIF4G3 H2AC15 AFAP1 CAPN1 CDK5RAP1 SEC23A USP3 TCTN2 TTC17 GALNT18 DVL1 AP2M1 BCAT1 SYNCRIP INTS1 GTF3C1 GIGYF2 SRSF3 PDE5A COL4A1 SMG5 KLHL29 ACO2 MEF2A CEP128 RHOBTB2 PRRC2B SLC7A1 UCP2 PHLPP2 COL5A1 MYO1C ZNF511 MYCBP2 RESF1 BMERB1 VDAC1 PRR14 RAB11FIP4 HNRNPH1 RABEP1 ZNF142 MIEN1 SCMH1 EIF3B PATJ QTRT1 NID2 REEP3 KRT15 SRPRB RPS6KA1 EPHA2 ABCD3 SS18 CELSR3 PHC1 LETM1 BLTP2 RPS3 MRPL37 ETHE1 CTNND1 LTN1 XRN2 MAP2K4 CRKL TBC1D9B C1orf122 DGKZ RNF13 HP1BP3 HPCAL1 NSMCE4A ZC3H11A NFKBIA NCAPD2 WNK1 PLIN2 SLC12A7 DHX9 SCAF11 SMIM24 DMBT1 MTMR14 VASH2 ZNF653 COL1A2 MYO9B NLRC5 TNIP2 ZNF362 AARS1 PCBP2 BUB1 HSP90AB1 MPP3 CENPN BCR PPP4R3B VGLL3 ANKRD12 CCT6A NFATC3 GLG1 AIP CEP170B CEP164 SLC30A7 TSPAN15 INTS9 ZFAND6 LMNB2 EDEM3 IFTAP HACE1 METTL3 DENND2A SPG21 MEF2D TPM1 E2F1 WDR91 ASH1L ATP5PO PTPN14 ANKIB1 MYL4 ECSCR PPP1R21 CELSR1 MIER2 TRAPPC6A DIAPH1 MTDH RBPMS RARA RNF213 KRT19 LRRFIP1 PUF60 COPA RPL4 IGFBP5 ANKHD1-EIF4EBP3 PKD1 FBN1 EIF3D NUP214 HSPA8 TM9SF4 MCRIP1 FSCN1 PABPC1 TEP1 KLHL8 RTN4 TOP2B CTNND2 RPN2 DHX34 TRIM25 SNX9 PTTG1IP RAD23B GYPC COL12A1 CNP PTPN13 NUP85 PHPT1 ZC3H13 UQCRC1 TYW1B ASPH REPS1 KIF13A EIF4A2 COL5A2 TMEM43 RIN2 SGK2 CPNE8 TAF11 SLAMF6 KRT14 CPSF6 RPS4X PHLDA3 DNAJC13 SPAG9 BCLAF1 KIAA0930 FAM53C NUCLEOLIN TTLL12 GPBP1 RETREG3 ATP6V0E1 VPS13B LIG1 UBXN4 SCARB1 ZNF592 COMMD3-BMI1 GNAI2 MSN RAB22A ATXN1 FOXK1 HNRNPA2B1 LDHB MYO5B DHX15 ARPC2 ZNF318 CNKSR3 KNL1 SETDB1 AXIN2 RELN NLE1 ANK3 CTDNEP1 BNC2 GCN1 SYNJ2 AHCY HSP90B1 LAS1L ADSL LTBP1 WDR59 RNF24 ATP2B4 NOTCH2 SEMA3C SRI UXS1 LARS2 RUVBL2 PPP1R7 ATP5F1D GAPDH SH3BP1 STUB1 PNCK STIP1 ITPK1 ARPP19 VPS54 AKAP13 PUM2 WAPL PDXK HMG20A VPS33B NUP88 ADCY3 ACADVL VRK1 DYRK1B ARL5A PSMB4 NPLOC4 COL17A1 VEGFA DHX37 EDC3 ARHGAP21 TAF15 CROT GLI3 ZNF583 GOLGA3 SDK1 NOP58 CHD1L IL13RA1 MTCL1 RAB1A CRLF3 ALMS1 PUM1 CFAP161 EHBP1L1 EEF1AKMT2 ERAL1 HSPB1 FHIP2A TUBA1A SH3YL1 IPO11 DDX41 XPO6 ACLY SLC12A4 ACACA SMURF2 MATR3 GABRE JMJD8 TCIRG1 PSMA5 ILF3 ACSF2 MAD1L1 PGS1 SFPQ COG4 MBNL3 KCMF1 GOLGA2 LRIF1 AATF TCEA1 FAF1 VAV2 CHIC1 ERGIC3 SH3PXD2A DNAJA1 KIFC3 MVD OGFOD1 EXT1 PCNT NLRP1 RBM6 SREBF2 CTDSPL2 BTAF1 HEXD STT3A TRIP12 CENPO CLTA LNX2 MYBL2 ECH1 CDCA2 PIGG SATB1 UBR4 IFRD2 MTHFD1 HERC2 UROS RHEB RPLP0 TPGS2 RCOR2 CNOT8 DPYSL4 CKAP5 FXR2 ACVR2A STAR NDUFA10 CARS1 TRMT2A DGKG TRIM28 ATP5PB PPM1M FANCA CLIP3 FHL2 AKIP1 INF2 MKRN2 WWP2 TNKS2 CCDC159 FLNC HAUS5 GTPBP1 ITGAV RPL7A TOMM6 COX7A1 ABL1 SESN2 RBM39 SNRNP200 DUSP22 DIAPH3 ENTPD1 SSH2 PCNX2 TAF4B APOB SUFU XRCC1 TRIB3 ASAP3 SENP6 THSD4 SHMT2 POLD2 MAP3K10 KIF14 PHF14 CRMP1 MCTP2 KLHL5 VPS41
Column: 41419_2022_4534_MOESM2_ESM.xlsx-Test_VS_Control_p005fc2_c-Unnamed_41
Caption: was performed to identify CircRNAs that were differentially expressed in TAMs-secreted exosomes (p < 0.0**5**)  Supporting Table 5

Paper: PMC8799724
